Paper: PMC3766266 (part 11 of 105)
Gene lists read by software from the paper's tables and supplementary files (Rummagene). Names were converted to human gene symbols, whatever the organism studied; row order is not kept.

Column: 1476-4598-12-70-S2.xlsx-Versteeg_NB-GN_down-Gene_ID
Genes (859): AADAT, ACP1, ACTL6B, ACVR2A, ACVR2B, ACYP1, ADCY1, ADD2, ADGRA3, ADGRL1, ADNP, ADSL, AFDN, AGPAT5, AGTPBP1, AKR1E2, AMER3, AMH, ANAPC7, ANKRD13B, ANKRD46, ANLN, AP3B2, APBA2, ARHGAP33, ARID2, ARID3B, ARK2C, ARL17B, ARL6IP6, ASB3, ASPHD1, ASPM, ASXL3, ATAD2, ATAT1, ATCAY, ATG4D, AURKA, AURKB, AUTS2, BASP1, BCL11A, BCL7A, BCOR, BEND3, BEND5, BIRC5, BLM, BMPR1B, BPTF, BRCA1, BRD8, BRICD5, BRIP1, BUB1, BUB1B, BZW2, C14orf132, C17orf100, C1QTNF4, C2CD5, C2orf68, C4orf46, C5orf34, CACFD1, CACNA1B, CACNG4, CADM1, CAMK2G, CAMSAP1, CASP3, CAVIN4, CBX1, CBX2, CCDC112, CCDC136, CCDC138, CCDC14, CCDC15, CCDC167, CCDC183, CCDC28B, CCDC40, CCDC77, CCDC88A, CCNA2, CCNB1, CCNB2, CCND1, CCNE2, CCNF, CCNJ, CCT2, CCT3, CCT6A, CD24, CDC20, CDC25A, CDC25C, CDC45, CDC6, CDC7, CDCA2, CDCA3, CDCA5, CDCA7, CDCA8, CDH24, CDIN1, CDK19, CDK5R1, CDK6, CELF3, CENPA, CENPE, CENPF, CENPH, CENPK, CENPL, CENPM, CENPO, CENPU, CENPV, CENPW, CEP41, CEP55, CEP72, CEP76, CEP78, CEP95, CERK, CHAF1B, CHEK1, CHGA, CHGB, CHST1, CHTF18, CIB2, CIP2A, CKAP2, CKAP2L, CKB, CKS1B, CKS2, CLGN, CLHC1, CNOT6, CNOT7, COCH, COIL, CPAP, CPSF6, CPT1C, CRACD, CREB3L4, CRMP1, CRNKL1, CSE1L, CSNK1E, CSTF3, CTPS1, CUL3, CXADR, CXXC4, DBF4, DBH, DBN1, DCAF7, DCLK2, DCLK3, DCUN1D2, DCX, DDIAS, DDX19B, DDX49, DDX52, DDX56, DENND5B, DEPDC1, DEPDC1B, DGCR8, DHFR, DHPS, DHX40, DHX57, DIAPH3, DLG5, DLGAP5, DNA2, DNAJC9, DND1, DNMT3A, DNMT3B, DOK4, DPF1, DPYSL4, DPYSL5, DSCC1, DSN1, DTD1, DTL, DTYMK, DUS4L, DUSP12, DUSP8, DUT, DYNLT1, E2F1, E2F2, E2F7, EBF4, ECSIT, EEF1A2, EFNA3, EID3, EIF3L, EIF4EBP1, ELAVL2, ELAVL3, ELAVL4, EME1, EML5, ENAH, ENOX1, EPB41, EPB41L5, EPC2, ESPL1, EXO1, EXO5, EXOSC8, EYA1, EZH2, FAAP100, FAM117B, FAM161A, FAM163A, FAM184A, FAM216A, FAM221A, FANCD2, FANCE, FANCF, FANCI, FANCL, FARP1, FAT3, FAXC, FBXL20, FBXO11, FBXO41, FBXO43, FBXO5, FBXW8, FEN1, FIGNL1, FLVCR1, FNBP1L, FNDC5, FOXK2, FOXM1, FSCN1, FSD1, FUBP1, FUT9, FYN, GABPB1, GABRB3, GAREM2, GATA2, GATA3, GDAP1L1, GDPD1, GEN1, GINS1, GINS2, GKAP1, GLCCI1, GMNN, GNE, GPC2, GPR137C, GPR173, GPR85, GPRASP2, GPRIN1, GREB1, GRIA2, GRK3, GSE1, GSTA4, GTF2IRD1, GTSE1, H2AC25, H2AZ1, H4C11, HAND1, HAND2, HAUS1, HCN3, HDAC2, HDHD5, HECTD4, HELLS, HEXD, HFM1, HIC2, HIP1R, HJURP, HLTF, HMGA1, HMGB2, HMGB3, HMGN1, HMMR, HMX1, HNRNPA0, HOOK1, HOXD3, HUNK, ICA1, IDH2, IGF2BP1, IGF2BP3, IGFBPL1, IGSF3, IL7, ILF2, INSM1, INSM2, IPO5, IPO9, ISL1, JPH4, JPT1, KCNB1, KCNK3, KCNQ2, KCNQ5, KDM5B, KIAA0408, KIAA1549, KIAA1549L, KIAA1586, KIAA1958, KIDINS220, KIF11, KIF14, KIF15, KIF18A, KIF18B, KIF20A, KIF22, KIF23, KIF26A, KIF2C, KIF4A, KIF5C, KIFC1, KLC4, KLF7, KLHDC4, KLHL23, KLHL8, KNL1, KNSTRN, KNTC1, LBR, LCOR, LCORL, LDAH, LHFPL4, LIG1, LIN28B, LIN9, LINGO2, LMNB1, LMO1, LPAR2, LRATD1, LRCH2, LRPPRC, LRRC49, LRRC61, LRRN3, LRRTM2, LSM5, LUC7L3, MAB21L1, MAB21L2, MACO1, MACROH2A2, MAD2L1, MAML3, MAOA, MAP6, MAPK6, MAPK8, MARCHF11, MARCHF4, MARCKSL1, MASTL, MATCAP2, MBTD1, MCM10, MCM2, MCM4, MCM6, MCM7, MCM8, MED13, MED30, MEIS1, MEIS3, MELK, MEX3A, MEX3B, MKI67, MND1, MPHOSPH9, MPLKIP, MPP3, MPPED2, MREG, MSH2, MSH6, MTA1, MTF2, MTG1, MTMR4, MTRFR, MXD3, MYBL2, MYEF2, MYL6B, MYO19, MYO1B, MYT1, MZT2B, N4BP2, NAA16, NAALAD2, NALF1, NASP, NBEA, NCAPD3, NCAPG, NCAPG2, NCAPH, NEK2, NELL2, NETO2, NEXMIF, NIPSNAP1, NKAIN1, NKIRAS2, NLN, NOL11, NOL4, NOL4L, NOP56, NOP58, NOS1AP, NREP, NRSN1, NSD2, NSD3, NSUN6, NT5C3A, NT5C3B, NUDT10, NUDT11, NUF2, NUP107, NUP153, NUP35, NUP58, NUP85, NUP88, NUSAP1, NVL, NXPH1, NYAP2, OIP5, OLA1, ONECUT2, ORC4, ORC6, PAFAH1B3, PAICS, PAIP1, PAK5, PARD6G, PARP6, PARPBP, PASK, PBK, PBX3, PCDHA9, PCLAF, PCLO, PCNA, PDCD2L, PDSS1, PEX1, PGAP1, PHACTR3, PHB2, PHC1, PHF14, PHF21B, PHF6, PHIP, PHOX2A, PHOX2B, PHYHIPL, PIERCE2, PIMREG, PKIA, PKMYT1, PKNOX1, PLAC8L1, PLCXD1, PLEKHA6, PLEKHM3, PLK4, PM20D2, PODXL2, POLE, POLE2, POLG2, POLR1B, POLR2B, POLR3A, POU2F1, PPAT, PPFIA3, PPHLN1, PPM1D, PPM1E, PPM1G, PPP1R14B, PPP2R5E, PRC1, PRCD, PRDX2, PRIM1, PRKRA, PROX1, PRPSAP2, PRR11, PRR3, PRRT2, PRTFDC1, PSD2, PSIP1, PTOV1, PUM2, PURG, PWWP2A, PXMP2, PYCR1, R3HDM1, RAB33A, RAB39B, RACGAP1, RAD51, RAD51AP1, RAE1, RALGDS, RASL11B, RAVER2, RBM10, RBM15, RBM4B, RBMX, REV3L, RFC3, RFC4, RFC5, RGS17, RHNO1, RIMBP2, RIMS2, RIMS3, RIMS4, RIPPLY2, RMI1, RMI2, RNASEH2A, RNF138, RNF144A, RNF150, RNF182, RNFT2, RP9, RPAIN, RPL37, RPL7L1, RPS15A, RPS28, RPS6KL1, RRM1, RRM2, RSBN1, RSPRY1, RTKN2, RTN1, SAC3D1, SACK1D, SAPCD2, SARM1, SASS6, SBK1, SCAND3, SCLT1, SCML4, SCN2A, SCN3A, SCN3B, SEPHS1, SERTAD4, SESTD1, SETBP1, SETDB1, SFXN1, SGF29, SGO2, SH2B2, SHC2, SHD, SHF, SINHCAF, SKA3, SKIDA1, SLAIN1, SLC10A4, SLC16A9, SLC1A2, SLC29A4, SLC38A1, SLC4A8, SLC60A2, SLC6A2, SMARCA4, SMARCAD1, SMARCB1, SMC2, SMN1, SMPD3, SMYD2, SNAP25, SNAP91, SNRPE, SOBP, SOCS7, SORBS2, SOX11, SOX12, SOX4, SP4, SPAG5, SPAST, SPATS2, SPC24, SPC25, SPDL1, SPEG, SPIN4, SPIRE2, SRGAP3, SRPK1, SRRM4, SRSF1, SRSF10, SRSF12, SS18L1, ST7, ST8SIA1, ST8SIA2, STAC, STH, STIL, STMN1, STMN4, STMP1, STOX2, STRBP, SUMO2, SUV39H2, SUZ12, SVOP, TACC2, TACC3, TAF11, TAF5, TARBP2, TBC1D30, TCF20, TDG, TET1, TFAP2B, TG, THAP2, THOC5, TIA1, TIGD1, TIMELESS, TK1, TLCD3B, TLE4, TLK2, TMEFF1, TMEM132A, TMEM132C, TMEM169, TMEM181, TMEM198, TMEM237, TMEM97, TMOD1, TNPO1, TOP2A, TOP2B, TOP3A, TOPBP1, TOX3, TPX2, TRAF4, TRIM24, TRIM28, TRIM33, TRIM46, TRIM59, TRIP13, TRO, TROAP, TSEN54, TTC8, TTC9B, TTI1, TTK, TUB, TUBB, TUBB2B, TUG1, TYMS, UBA2, UBE2C, UBE2T, UBE3A, UCHL1, UHRF1, UIMC1, UNC5A, UNC79, UNC80, UNG, UNK, USP22, USP3, USP37, USP42, USP49, VANGL2, VARS2, VASH2, VEZF1, VPS37D, VSTM2A, VSTM2L, WASF1, WDCP, WDHD1, WDR17, WDR18, WDR27, WRAP53, XPNPEP3, XPO1, XRCC2, XRCC5, XXYLT1, YAE1, YBEY, YJEFN3, YPEL1, ZBED4, ZBTB34, ZBTB35, ZBTB5, ZC3H7B, ZCCHC14, ZCCHC18, ZDHHC11, ZFHX3, ZFP30, ZFP37, ZKSCAN2, ZKSCAN7, ZMYND19, ZNF135, ZNF140, ZNF141, ZNF195, ZNF248, ZNF250, ZNF260, ZNF273, ZNF281, ZNF286A, ZNF292, ZNF3, ZNF300, ZNF320, ZNF33A, ZNF33B, ZNF346, ZNF354C, ZNF367, ZNF420, ZNF445, ZNF473, ZNF48, ZNF493, ZNF519, ZNF529, ZNF540, ZNF551, ZNF605, ZNF606, ZNF608, ZNF664, ZNF681, ZNF682, ZNF708, ZNF709, ZNF711, ZNF713, ZNF738, ZNF74, ZNF770, ZNF785, ZNF793, ZNF804A, ZNF821, ZNF827, ZNF84, ZNF93, ZNRF1, ZSCAN12, ZSCAN16, ZSCAN2, ZSCAN25, ZSWIM5, ZUP1, ZWILCH, ZWINT

Column: 1476-4598-12-70-S2.xlsx-Versteeg_NB-GNB_down-Gene_ID
Genes (841): AADAT, ABHD18, ACVR2B, ACYP1, ADD2, ADGRA3, ADNP, ADSL, AGAP4, AGAP9, AGPAT5, ALG10B, ALMS1, ANKRD36B, ANKRD46, ANLN, ANP32A, ANP32B, APBA2, APEX1, APPBP2, AQR, ARID2, ARID3B, ARK2C, ARL17B, ARL6IP6, ASPM, ASXL1, ASXL3, ATAD2, ATAD2B, ATF7IP, ATG4D, ATP5MJ, AURKA, AURKB, AUTS2, BCL7A, BCOR, BDP1, BEND3, BEND5, BID, BIRC5, BORA, BPTF, BRCA1, BRD8, BRICD5, BRIP1, BRWD1, BTF3, BUB1, BUB1B, BZW2, C14orf93, C17orf100, C18orf54, C2orf68, C4orf46, C5orf34, CACFD1, CADM1, CASP3, CAVIN4, CBFA2T2, CBR4, CBX1, CBX2, CBX3, CBX5, CCDC117, CCDC138, CCDC14, CCDC15, CCDC167, CCDC183, CCDC28B, CCDC40, CCDC88A, CCNA2, CCNB1, CCNB1IP1, CCNB2, CCND1, CCNE2, CCNJ, CCNT2, CCT3, CD24, CDC20, CDC25A, CDC25C, CDC45, CDC6, CDC7, CDCA2, CDCA4, CDCA5, CDCA7, CDCA8, CDK13, CDK19, CDK3, CDK6, CDKN3, CENPA, CENPE, CENPF, CENPH, CENPK, CENPL, CENPM, CENPO, CENPU, CENPV, CENPW, CEP135, CEP170, CEP55, CEP68, CEP78, CEP95, CFDP1, CGAS, CHD9, CHEK1, CHGA, CHTOP, CILK1, CIP2A, CKAP2, CKAP2L, CKS1B, CKS2, CLHC1, CNOT6, CNOT7, CNTLN, COA8, COIL, CPAP, CPSF6, CREB3L4, CRMP1, CRNKL1, CTBP2, CTPS2, CUL3, CXADR, CXXC4, DAAM1, DBF4, DCAF7, DCLK2, DCLRE1B, DCLRE1C, DCP1A, DCX, DDIAS, DDX19B, DDX46, DDX49, DDX50, DDX55, DDX56, DDX59, DEK, DEPDC1, DEPDC1B, DGCR8, DHFR, DHX57, DIAPH3, DIS3L2, DLGAP4, DLGAP5, DNA2, DNAAF2, DNAJC9, DNASE1, DND1, DNMT3A, DOK4, DONSON, DPH5, DPH7, DSCC1, DSN1, DTL, DTYMK, DUSP12, DUT, DVL2, DYNLT1, DYRK2, E2F2, E2F7, EDC3, EDRF1, EEF1G, EEF2, EIF3E, EIF3L, EIF4A1, EIF4EBP1, ELF2, EME1, EML5, ENAH, ENDOG, EPC2, ESPL1, EXO1, EXO5, EXOSC8, EZH2, FAAP100, FAM117B, FAM161A, FAM161B, FAM184A, FAM221A, FANCD2, FANCI, FANCM, FARP1, FASTKD2, FAT3, FBXO11, FBXO43, FBXO5, FBXW12, FBXW8, FCF1, FEN1, FIGNL1, FNBP1L, FNDC5, FOXM1, FOXN3, FSAF1, FSD1, FUBP1, FUT9, G2E3, GABPB1, GABRB3, GART, GATA2, GATA3, GDAP1L1, GEN1, GINS1, GINS2, GJC1, GKAP1, GLCCI1, GMNN, GNAI3, GPC2, GPX7, GREB1, GSTA4, GTF2H3, GTSE1, H1-10, H2AC25, H2AZ1, H4C11, HAUS1, HAUS6, HDAC2, HDGF, HDHD5, HELLS, HFM1, HIC2, HJURP, HMGB1, HMGB2, HMGB3, HMGN1, HMMR, HNRNPA0, HNRNPA1, HNRNPA3, HNRNPC, HNRNPDL, HNRNPH3, HNRNPLL, ICA1, IDH2, IGF2BP1, IGF2BP3, IGFBPL1, IGSF3, IL17RD, IL7, ILF2, ILF3, INIP, INSM1, INSM2, INTS6L, IPO5, ISG20L2, ISL1, JARID2, JPT1, JRK, KANSL1, KANSL2, KCNQ2, KCNT2, KCTD15, KDM5B, KHDC4, KIAA1549, KIAA1549L, KIDINS220, KIF11, KIF14, KIF15, KIF18A, KIF18B, KIF20A, KIF20B, KIF22, KIF23, KIF2C, KIF4A, KIF5C, KIFC1, KLF10, KLHL23, KLHL8, KMT5B, KNL1, KNSTRN, KNTC1, KRABD4, KRR1, LARP7, LBR, LCOR, LCORL, LDAH, LDLRAD3, LIG1, LIMK2, LIN28B, LIN9, LINS1, LMNB1, LRP6, LRRTM2, LSM5, LSM7, LUC7L3, LYPLA1, MACROH2A2, MAD2L1, MAGOHB, MAML3, MAP4K4, MAPK8, MARCHF7, MARK3, MATR3, MBTD1, MCM10, MCM2, MCM3, MCM4, MCM5, MCM7, MCM8, MCMBP, MED13, MED13L, MED30, MEIS3, MELK, METAP2, METTL3, MEX3A, MEX3B, MGME1, MIS18A, MKI67, MND1, MPHOSPH9, MPLKIP, MSANTD2, MSH6, MTA1, MTERF4, MTF2, MXD3, MYBL2, MYEF2, MYL6B, MYO19, MYT1, MZT2B, N4BP2, NAA16, NASP, NCAPD2, NCAPG, NCAPG2, NCAPH, NDC80, NEK2, NHLRC2, NKAIN1, NKIRAS2, NLN, NOA1, NOL11, NOL4, NOP56, NOP58, NOS1AP, NREP, NRM, NSD1, NSD2, NSUN6, NT5C3A, NUDT1, NUF2, NUP107, NUP35, NUP54, NUP58, NUP85, NUSAP1, NVL, OCIAD1, OIP5, ONECUT2, ORC6, OSGEPL1, OTUB2, PABPN1, PAFAH1B3, PAGR1, PAICS, PAIP1, PAK5, PARD6G, PARP6, PARPBP, PBK, PBRM1, PCDHA9, PCDHGA8, PCLAF, PCNA, PDCD2L, PDSS1, PHB2, PHC1, PHF21A, PHF21B, PHF6, PHIP, PHOX2A, PIMREG, PKMYT1, PKNOX1, PLCXD1, PLK4, PM20D2, PNISR, PNN, POGZ, POLE, POLE2, POLG2, POLQ, POLR1B, POLR2D, POU2F1, PPHLN1, PPM1D, PPP1CC, PPP1R14B, PPP2R2A, PPP2R5E, PRC1, PRCD, PRIM1, PRKRA, PROX1, PRPF38B, PRPF40A, PRR11, PRR3, PRTFDC1, PSIP1, PSMC3IP, PSRC1, PTCD3, PTMA, PTTG1, PUM2, PURG, PWWP2A, PXMP2, QSER1, RACGAP1, RACK1, RAD51, RAD51AP1, RAE1, RALGDS, RASL11B, RAVER2, RBBP6, RBM12B, RBM15, RBM39, RBM4B, RBM6, RBMX, RECQL4, REV3L, RFC3, RFC4, RFC5, RFWD3, RHNO1, RIF1, RMI1, RMI2, RNASEH2A, RNF138, RNF144A, RP9, RPAIN, RPL10, RPL13, RPL18, RPL19, RPL22, RPL27, RPL28, RPL31, RPL35A, RPL36, RPL37, RPL37A, RPL4, RPL6, RPL7L1, RPLP0, RPS15A, RPS16, RPS19, RPS20, RPS21, RPS28, RPS3A, RPS5, RPS7, RPS8, RRM1, RRM2, RSBN1, RSPRY1, RTKN2, RTTN, RUNX1T1, SACK1D, SAPCD2, SART3, SASS6, SBF2, SBK1, SCAF4, SCLT1, SEPHS1, SERBP1, SERTAD4, SESTD1, SETBP1, SETDB1, SFPQ, SFXN1, SGF29, SGO2, SH2B2, SHD, SHPRH, SIAH1, SINHCAF, SKA3, SKIDA1, SKP2, SLAIN1, SLC16A9, SLC25A29, SLC38A9, SLC4A8, SLC60A2, SLC6A2, SMAD4, SMARCAD1, SMARCC1, SMC2, SMC3, SMC4, SMN1, SMPD3, SMURF2, SNAPC3, SNRNP200, SNRPA, SNRPA1, SNRPE, SNRPF, SOX11, SOX12, SOX4, SP4, SPAG5, SPAG9, SPAST, SPC24, SPC25, SPIN4, SRPK1, SRSF1, SRSF10, SRSF2, SRSF3, SRSF7, SSR2, ST7, STAG1, STH, STIL, STOX2, STRBP, SUMO2, SUPT20H, SUV39H2, SUZ12, TACC2, TACC3, TAF11, TAF5, TARBP2, TBC1D30, TCERG1, TCF12, TCF19, TDG, TDRD3, TET1, THOC2, THUMPD2, TIA1, TIGD1, TIMELESS, TK1, TLE4, TMEFF1, TMEM169, TMEM18, TMPO, TNPO1, TOP2A, TOP2B, TOP3A, TOPBP1, TOX3, TPX2, TRA2A, TRA2B, TRIM13, TRIM24, TRIM28, TRIM33, TRIM59, TRIM73, TRIP13, TRMT13, TRO, TROAP, TSEN54, TSPAN5, TTC8, TTI1, TTK, TUG1, TUT4, TYMS, U2AF1, UBA2, UBE2C, UBE2I, UBE2T, UBE3A, UBTD2, UBXN2A, UCKL1, UHRF1, UHRF2, UIMC1, UNC79, UNK, USP1, USP3, USP34, USP37, USP42, USP49, VASH2, VCPKMT, VEZF1, VPS37D, VRK1, WASF1, WDHD1, WDR20, WDR27, WRAP53, XPNPEP3, XPO1, XRCC2, XRCC5, XRN2, XXYLT1, YAE1, YBEY, YBX1, YPEL1, YTHDC1, ZBED4, ZBED5, ZBTB26, ZBTB34, ZBTB35, ZBTB5, ZC3H14, ZC3H7B, ZCCHC7, ZCCHC8, ZFP30, ZFP37, ZKSCAN2, ZKSCAN7, ZMYM2, ZNF107, ZNF117, ZNF124, ZNF135, ZNF138, ZNF140, ZNF141, ZNF180, ZNF195, ZNF207, ZNF248, ZNF250, ZNF253, ZNF254, ZNF260, ZNF266, ZNF273, ZNF281, ZNF286A, ZNF292, ZNF3, ZNF300, ZNF302, ZNF320, ZNF324, ZNF334, ZNF33A, ZNF343, ZNF346, ZNF354C, ZNF367, ZNF420, ZNF43, ZNF430, ZNF445, ZNF493, ZNF500, ZNF510, ZNF518A, ZNF519, ZNF529, ZNF548, ZNF551, ZNF573, ZNF606, ZNF607, ZNF608, ZNF611, ZNF618, ZNF627, ZNF638, ZNF652, ZNF664, ZNF678, ZNF680, ZNF681, ZNF682, ZNF692, ZNF708, ZNF71, ZNF711, ZNF713, ZNF738, ZNF74, ZNF770, ZNF782, ZNF785, ZNF793, ZNF821, ZNF827, ZNF84, ZNF85, ZNF91, ZNF92, ZNF93, ZNRF3, ZSCAN12, ZSCAN16, ZSCAN2, ZSCAN25, ZSCAN29, ZWILCH, ZWINT

Column: 1476-4598-12-70-S2.xlsx-Versteeg_GNB-GN_down-Gene_ID
Genes (910): AACS, AAK1, AARSD1, ABAT, ABCB8, ABCB9, ACACA, ACAT2, ACOT7, ACSL6, ACTL6B, ACTR3B, ADAM22, ADAMDEC1, ADCYAP1, ADCYAP1R1, ADD2, ADGRB2, ADGRL1, AFG3L2, AGAP2, AGBL5, AGK, AGTPBP1, AHI1, AIRIM, AKR1C1, AKR1C2, ALDH2, ALDH5A1, ALKBH5, AMER3, AMIGO1, AMIGO2, AMN1, AMPD2, AMPH, ANKRD39, ANKRD54, ANKS3, AP3B2, AP3M1, APBA2, APC2, APLP1, ARFGEF2, ARG2, ARHGDIG, ARL8A, ARPP21, ASB1, ASB3, ASNS, ASPHD1, ASPHD2, ASRGL1, ASTN1, ATAT1, ATCAY, ATN1, ATP1A3, ATP1B1, ATP5F1A, ATP5F1B, ATP6V0B, ATP6V0E2, ATP6V1B2, ATP6V1G2, ATP6V1H, ATP9A, ATPAF1, ATPAF2, ATXN10, B3GALNT1, B3GAT1, B3GAT3, B3GNT4, B4GALT2, B4GALT6, BASP1, BCAS3, BCL7A, BDH1, BEX1, BEX2, BEX5, BICDL1, BLCAP, BLMH, BMERB1, BMPR1B, BOP1, BRD9, BSCL2, BTBD10, BTBD8, BTBD9, BTRC, BYSL, C10orf88, C14orf132, C17orf58, C17orf75, C1QBP, C1orf216, C2CD2L, C6orf136, C8orf82, C9orf72, CABLES2, CABYR, CACNA1B, CACNB1, CACNB2, CACNB3, CACNG2, CACNG4, CALY, CAMK2B, CAMK2G, CAMK2N2, CAMKK1, CAMTA1, CAMTA2, CAP2, CARMIL2, CARTPT, CASD1, CASKIN1, CBX4, CBX8, CCDC112, CCDC136, CCDC137, CCDC184, CCDC68, CCM2, CCT3, CCT5, CCT6A, CCT7, CD200, CDC34, CDH10, CDH18, CDH8, CDK5, CDK5R1, CDK5R2, CDKL2, CDKN2D, CDR2L, CDT1, CELF3, CELF4, CELF5, CELF6, CEND1, CENPO, CENPV, CEP41, CERK, CFAP20, CFAP263, CGREF1, CHD5, CHGA, CHGB, CHMP7, CIAPIN1, CKAP2, CLCN4, CLCN6, CLDN12, CLGN, CLPTM1L, CLSTN3, CNGB1, CNTNAP2, CNTNAP4, COA7, COASY, COCH, COPG2, COPRS, COPS3, CORO2A, CORO6, COX10, COX11, COX5A, CPE, CPLX1, CPLX2, CPSF3, CPT1C, CRACD, CRMP1, CS, CSDC2, CSPG5, CSRNP3, CTH, CTIF, CTNNA2, CTNNBIP1, CTNND2, CTPS1, CTXN1, CUEDC2, CUTA, CYB5D2, CYFIP2, DACT3, DBH, DCLK1, DCUN1D2, DCXR, DDHD2, DDX10, DDX25, DEDD2, DENND5B, DEPDC5, DGAT2, DGUOK, DHCR7, DHPS, DHRS13, DIABLO, DIPK1A, DIRAS2, DISP2, DLAT, DLG2, DLG4, DMTN, DNAJA4, DNAJC5, DNAJC6, DNAJC9, DNER, DNM1L, DOCK3, DPYSL2, DPYSL4, DPYSL5, DTD1, DUS4L, DUSP26, DUSP28, EBF4, ECE2, ECHS1, EEF1A2, EFNA5, EFNB3, EFR3B, EID2, EIF4ENIF1, EIPR1, ELAVL3, ELAVL4, ELFN1, ELOVL4, ENHO, ENO2, ENOX1, ENTPD3, ENTPD6, EPB41L1, EPHA10, EPHB6, ERAL1, ERC2, ERP29, F12, FABP6, FAIM2, FAM131A, FAM131B, FAM163A, FAM169A, FAM174A, FAM174B, FAM216A, FAM219A, FAM234B, FAM241B, FANCL, FASTKD5, FAXC, FBXL16, FBXO16, FBXO31, FBXO41, FBXO44, FBXW8, FIBP, FKBP4, FLVCR1, FMN1, FN3KRP, FNBP1L, FNDC9, FOXK2, FRMPD1, FRS3, FSD1, FXR2, FXYD6, GABRB3, GALE, GALNT11, GALNT13, GALNT16, GARNL3, GATA3, GCH1, GDAP1, GDAP1L1, GDI1, GDPD1, GLOD4, GLS2, GLT1D1, GNAI1, GNAO1, GNAZ, GNB5, GNG4, GNL1, GOLGA7B, GOSR1, GOT1, GOT2, GPLD1, GPR158, GPR162, GPR19, GPR85, GPRASP1, GPRASP2, GPRASP3, GPRIN1, GPS1, GRHL1, GRIA2, GRIA4, GRK6, GRSF1, GSDME, GSS, GTF2IRD1, HAGH, HAND2, HAP1, HARS1, HCN3, HDAC5, HDHD2, HEATR5B, HID1, HIP1R, HMCES, HMGA1, HMGCR, HOOK1, HPCAL4, HS6ST3, HSD11B1L, HUNK, ICA1, IGFBPL1, IL13RA2, IL17D, INA, INO80C, INTS2, IRS2, JAKMIP1, JAKMIP2, JMJD6, JPH3, JPH4, JPT1, KBTBD11, KBTBD6, KCNB1, KCNH2, KCNK3, KCNN2, KCNQ2, KCNQ5, KCTD16, KCTD2, KHDC1, KIAA0408, KIAA1549, KIF26A, KIF3C, KIF5C, KIFBP, KIFC2, KLC2, KLHDC9, KLHL12, KLHL13, KLHL14, KLHL23, KLHL35, KYAT1, LBH, LCLAT1, LCMT1, LEO1, LETM2, LHFPL4, LIN7B, LINGO2, LONRF2, LRP8, LRRC20, LRRC47, LRRC49, LRRC61, LRRC73, LRRC75A, LRRN3, LYSMD1, MAB21L1, MACO1, MADD, MANEAL, MAOA, MAP1LC3A, MAP2K1, MAP2K4, MAP3K9, MAP6, MAP7, MAP7D1, MAP7D2, MAPK12, MAPK7, MAPK8IP2, MAPK8IP3, MARCHF11, MARCHF4, MARK1, MATCAP2, MCHR1, MCM2, MCM6, MDH2, ME1, MEAF6, MED9, MEIS1, MEIS3, MIEF1, MIMS1, MLLT11, MLST8, MMP24, MOAP1, MORN4, MPP2, MPP3, MPPED2, MPV17, MRPL12, MRPL49, MRPS26, MSH2, MTUS2, MTX2, MYG1, MYL6B, MYT1, NACAD, NALCN, NALF1, NAP1L3, NAPB, NARF, NARS1, NARS2, NAT14, NBEA, NBPF1, NCALD, NDEL1, NDFIP1, NDUFA9, NDUFB9, NEBL, NECAP1, NECTIN1, NEIL2, NELFCD, NELL2, NEXMIF, NGRN, NIPA1, NIPSNAP1, NKAIN1, NKIRAS1, NKRF, NLGN2, NME7, NMRAL1, NNAT, NOL4, NPLOC4, NPM2, NRG3, NRSN1, NRSN2, NRXN2, NSF, NSG1, NSG2, NT5C3B, NTNG2, NUDCD3, NUDT11, NUDT15, NUP88, OGDHL, OLA1, ONECUT2, ORAI2, OSBPL6, OXCT1, PACC1, PAFAH1B3, PAIP1, PAK1, PAK3, PAK5, PAK6, PAM, PANK1, PARG, PBX1, PBX3, PCLO, PCSK1, PCSK1N, PCYT2, PDCD2L, PDE4D, PDHX, PDK1, PDXP, PEG10, PEMT, PEX11B, PEX16, PFKP, PGAM1, PGAP1, PGAP4, PGM2L1, PHACTR3, PHF1, PHF14, PHOX2A, PHOX2B, PHYHIPL, PIANP, PIGW, PITPNC1, PITPNM1, PKIA, PLCB1, PLCB3, PLCB4, PLD6, PLEKHA5, PLEKHA6, PLPP4, PMPCB, PNMA2, PNMA8A, PNPO, PODXL2, POLDIP2, POLR3A, POLR3B, POMGNT2, PPA1, PPARGC1A, PPFIA3, PPFIA4, PPM1E, PPM1G, PPME1, PPP1R26, PPP1R37, PPP1R3F, PPP2CA, PPP2R2C, PPP2R5B, PPP3CB, PRAF2, PRC1, PRCD, PREPL, PRKACA, PRKACB, PRKAR2B, PRKCE, PRKCZ, PRPF40B, PRR7, PSD2, PSEN2, PSMC5, PSMD11, PSMG1, PTCHD1, PTDSS1, PTPN3, PTPRD, PTPRH, PTPRN, PTPRN2, PTS, PYCR1, QDPR, QPCT, RAB11FIP4, RAB15, RAB27B, RAB33A, RAB39B, RAB3A, RAB3B, RAB3C, RABGEF1, RAC3, RAD17, RAMP1, RAN, RANGAP1, RAP1GAP2, RASD1, RASL10B, RBKS, RBM24, REEP1, REEP2, RELL2, RGMB, RGS7, RHBDL3, RIC8B, RIMBP2, RIMS1, RIMS2, RIMS3, RIMS4, RIOK1, RIPPLY2, RIT2, RND2, RNF11, RNF112, RNF157, RNF175, RNF182, RNF187, RNF220, RNF41, RNF8, RNFT2, RNMT, ROBO2, RPH3AL, RPP25, RPRM, RPS6KL1, RRAGD, RRP36, RSAD1, RTL6, RTN2, RUNDC1, RUNDC3A, RUNDC3B, RUVBL2, SAC3D1, SAMD14, SARAF, SCAMP5, SCG2, SCG3, SCG5, SCN3A, SCN3B, SCO1, SCRN1, SEC11C, SEC23B, SEC61A2, SEMA4D, SERGEF, SEZ6, SFXN1, SGIP1, SGSM1, SGSM3, SH3BGRL2, SH3GL2, SHANK2, SHC2, SIMC1, SIX3, SLC10A4, SLC12A5, SLC18A3, SLC1A2, SLC25A11, SLC25A12, SLC25A33, SLC25A39, SLC25A4, SLC25A44, SLC26A11, SLC29A4, SLC2A6, SLC31A1, SLC35B1, SLC35B4, SLC35G2, SLC36A4, SLC38A1, SLC4A1AP, SLC4A3, SLC6A15, SLC71A1, SLC7A14, SLC7A5, SLC8A3, SLC9A6, SMAP1, SMG6, SNAP25, SNAP47, SNAP91, SNF8, SNPH, SNRPN, SOX11, SPATS2, SPEG, SPOCK3, SPRYD4, SRCIN1, SRD5A1, SRGAP3, SRP68, SRRM4, SRSF12, SS18L1, SSBP2, SSX2IP, ST7, ST8SIA1, ST8SIA3, STARD10, STAU2, STK11, STK25, STK39, STMN1, STMN4, STOML1, STRBP, STXBP1, SULT4A1, SV2A, SVOP, SYBU, SYNGR3, SYP, SYT13, SYT17, SYT3, SYT4, SYT5, SYT7, TACO1, TAFA1, TAGLN3, TBC1D24, TBPL1, TCEAL2, TCEAL7, TDRP, TERF2, TERF2IP, TFR2, TH, THRA, TIMCC, TIMM17B, TIMM22, TM2D3, TMCC2, TMEM108, TMEM130, TMEM151B, TMEM163, TMEM181, TMEM183A, TMEM196, TMEM198, TMEM201, TMEM237, TMEM25, TMEM35A, TMIE, TMOD1, TMX2, TMX4, TOX2, TOX3, TP53I11, TPI1, TPPP, TRAP1, TRIM37, TRMT6, TSG101, TSPAN13, TSPAN7, TSPYL1, TSPYL4, TSPYL5, TTBK2, TTC13, TTC19, TTC7B, TTC9, TTC9B, TUB, TUBB2A, TUBB2B, TUBG1, TUBG2, TUFM, TUFT1, TULP4, TUSC3, UBA2, UBE2D2, UBE2T, UCHL1, UNC119, UNC13A, UNC5D, UNC79, UNC80, UQCC1, UQCC2, USB1, USP14, VAMP2, VAT1, VDAC1, VPS37D, VPS4B, VPS53, VSNL1, VSTM2A, WASF1, WDR45B, WDR47, WDR54, WDR7, WDR83, WRNIP1, WSB2, XK, XYLT1, YPEL4, YWHAG, YWHAH, YWHAQ, ZCCHC12, ZCCHC3, ZDHHC18, ZFYVE27, ZMYND12, ZMYND19, ZNF280B, ZNF365, ZNF382, ZNF512, ZNF518B, ZNF622, ZNF667, ZNF804A, ZNF821, ZNF827, ZNF853, ZNRF1
